Paper: PMC4019633
Source: Rummagene, which extracts columns of genes from supplementary tables. Genes are given as human symbols even where the study used another organism, and not in the table's order.

Column: pone.0097356.s003.docx-0-Symbol
Caption: 4 and 12 hours and unstrained cells were used to profile 84 key genes (**Table S2**)  Gene symbols and description of angiogenic factors analyzed by Human Angiogenesis RT2 Profiler PCR Array. (DOCX)  Click here for additional data file
Genes (84): IL6, NRP2, CXCL1, CXCL5, CCL2, TIMP2, HIF1A, ADGRB1, CXCL6, THBS2, ANGPTL3, CNMD, PLG, VEGFC, CDH5, HPSE, PF4, IGF1, HGF, CXCL9, FGF1, TGFB2, ANPEP, TNFAIP2, TGFA, PROK2, LEP, IFNB1, COL4A3, IFNG, PDGFA, MDK, TIMP3, ID1, CXCL3, ITGB3, EREG, TIMP1, THBS1, PTGS1, PLAU, NRP1, IL1B, PECAM1, TEK, MMP9, ENG, EFNB2, JAG1, ANGPT2, VEGFD, AKT1, EPHB4, COL18A1, EFNA1, EFNA3, CXCL8, S1PR1, SERPINF1, EGF, STAB1, IFNA1, FGF2, NOTCH4, ANGPTL4, CXCL10, MMP2, TGFB1, VEGFA, ANGPT1, FLT1, TYMP, ID3, LAMA5, TGFBR1, TNF, PGF, CCL11, HAND2, KDR, ITGAV, PLXDC1, FGFR3, SPHK1
